Paper: PMC8778791
Gene lists read by software from the paper's tables and supplementary files (Rummagene). Names were converted to human gene symbols, whatever the organism studied; row order is not kept.

Column: pharmaceutics-14-00025.nxml--Lipidic_Formulation_Composition
Caption: DP5K was added (post-insertion method) at various concentrations (ranging from 2.5 to 15 mg/mL). **Table 2**  Composition and physicochemical characterizations of liposomesF#F1F2F3F4F5F6F7F8F9F10F11F12F13F14F15F16F17F18F19F20
Genes (11): ATP5PF, F10, F11, F12, F2, F3, F5, F7, F8, F9, MAMLD1
